Paper: PMC8043738
Gene lists read by software from the paper's tables and supplementary files (Rummagene). Names were converted to human gene symbols, whatever the organism studied; row order is not kept.

Column: ct9-12-e00329.nxml--Symbol
Caption: ileal biopsies of IBS-C vs health and IBS-D vs IBS-C are shown in Table **3**  Fold change and fold regulation of mRNA according to group in ileal biopsies IBS-C vs HC and IBS-D vs IBS-CCell adhesion, tight junctions, or barrier functionTFF1FN1CLDN1CLDN12PVRL3 (Nectin3)OCLNMYLKTJP1FGFR4Neurotransmitters, exchangers, and receptorsGPBAR1HNMTHRH1HRH2SLC9A1KITLGINADL (PATJ)SOS1Cell kineticsCTNNB1CALRPPP1CBInnate immunity and inflammationTLR1TLR3TLR5IL15
Genes (22): CALR CLDN1 CLDN12 CTNNB1 FGFR4 FN1 GPBAR1 HNMT HRH1 HRH2 IL15 KITLG MYLK OCLN PPP1CB SLC9A1 SOS1 TFF1 TJP1 TLR1 TLR3 TLR5

Column: ct9-12-e00329-s001.docx-0-Gene_Symbol
Caption: SUPPLEMENTARY MATERIAL
Genes (78): AADAT AHR B2M C4BPA CALR CCL20 CD3E CD74 CLDN1 CLDN12 CLDN15 CLDN2 CLDN3 CLDN4 CLDN7 CTNNA1 CTNNB1 DLG1 FGFR4 FN1 FOXP3 GOT2 GPBAR1 GUCA2B HAAO HNMT HRH1 HRH2 IDO1 IDO2 IFIT3 IFNG IL10 IL15 IL1B IL6 KITLG KMO KYAT3 KYNU MAGI1 MAPKAPK5 MKNK2 MPP7 MYLK NECTIN3 NHERF4 NR1H4 OCLN P2RY4 PALS1 PATJ PPP1CB PPP2R5C QPRT RBP2 SLC10A2 SLC6A4 SLC9A1 SOS1 TDO2 TFF1 TGFB1 TJP1 TJP2 TJP3 TLR1 TLR2 TLR3 TLR4 TLR5 TLR7 TLR8 TLR9 TNF TNFSF14 TNFSF15 TPH1
